Source: Rummagene, which extracts columns of genes from supplementary tables. Genes are given as human symbols even where the study used another organism, and not in the table's order.

Genes (65): ABR ADA2 ARHGAP10 ARK2C ASPH BEND7 BRD8 C14orf93 CASP14 CCDC150 CCDC60 CEP164 CTSG DDB2 DDI2 DENND2A DNAJC22 DYRK1A EMILIN1 EPS8L3 ERAP2 FAM168A FAM20A FBXL4 GMDS GRID2 HCN3 IER3 IRS2 KLC2 KNDC1 LEF1 LEPR LRP8 MAD1L1 MYOG NLRP2 NUBPL PDE4C PLCB1 PLCH2 POU6F2 PTPRH RPP14 SCARA5 SCG3 SEL1L3 SEMA4A SIX5 SLC25A48 SLC35A1 SMCO4 SMYD3 SORCS2 TF TMEM258 UBA6 VWF WDR27 WDR35 WRAP73 XRCC1 YTHDC2 ZFYVE28 ZNF530
Column: pone.0187422.s004.xlsx-IGH-gene

Genes (1581): ABCA10 ABCA13 ABCC4 ABI3BP ABR ABTB3 ACCSL ACOT11 ACOT7 ACOX3 ACOXL ACTR3C ACTR8 ADAM10 ADAM12 ADAM23 ADAM28 ADAMDEC1 ADAMTS12 ADAMTS16 ADAMTS2 ADAMTS9 ADAMTSL3 ADARB1 ADARB2 ADCY1 ADCY6 ADCY8 ADGRA1 ADGRB2 ADGRF5 ADGRG1 ADGRG6 ADGRL2 ADPRS ADRA1A ADRA1D AFAP1 AFF1 AGAP1 AGBL1 AGBL4 AGMAT AGO2 AGPAT4 AGRN AGXT2 AHCYL1 AHCYL2 AHRR AIG1 AJAP1 AKAP12 AKAP9 AKR1B10 ALB ALDH1L1 ALDH3B2 ALG1L2 ALKBH3 ALKBH5 ALLC ALS2CL AMZ1 ANGPT4 ANGPTL6 ANK2 ANK3 ANKFN1 ANKHD1 ANKRD11 ANKRD30B ANKRD62 ANKS1B ANKS6 ANO5 ANXA1 ANXA11 AP2A2 APBA1 APBA2 APBB2 APOA5 APOLD1 APP APPL1 APPL2 AQP1 AQP11 AQP4 ARB2A AREL1 ARF1 ARFGEF3 ARHGAP25 ARHGAP44 ARHGEF10 ARL3 ARMC2 ARMH3 ARMH4 ARPP21 ARSB ARVCF ASAH2 ASB13 ASB14 ASL ASS1 ASTE1 ASTN1 ATAD3C ATF6B ATF7 ATG5 ATN1 ATP11A ATP1A3 ATP2C1 ATP2C2 ATP4B ATP5PF ATP6V0E1 ATP9B ATXN7L1 AURKC AXIN1 AXIN2 B4GALNT3 B4GALT1 B4GALT7 BABAM2 BACE2 BACH2 BAGE5 BAIAP2 BANP BAX BBX BCAS3 BCKDHB BCL2 BCL2L1 BCL7A BCR BDH1 BDNF BFSP1 BICC1 BLM BMP7 BMPER BMPR1A BNIP3 BRCA2 BRD1 BRD3 BRD9 BRSK2 BSND BTNL9 BUD31 C11orf16 C16orf89 C22orf15 C4orf51 C6orf89 C8orf34 CA1 CA5A CABLES1 CACHD1 CACNA1B CACNA1D CACNA1H CACNA2D3 CACNA2D4 CACNB2 CACNG2 CADM1 CADM2 CADPS CALD1 CALM1 CALML4 CALN1 CAMK1D CAMK2D CAMTA1 CAPN14 CAPN3 CAPS2 CAPZA1 CAPZA3 CARMIL1 CARNS1 CASKIN2 CASP14 CASZ1 CATSPERD CATSPERQ CBFA2T2 CCBE1 CCDC102B CCDC106 CCDC12 CCDC121 CCDC177 CCDC178 CCDC190 CCDC60 CCDC88C CCL14 CCL23 CCSER1 CD19 CD1C CD1D CD200R1L CD300A CD300LB CD300LD CD72 CD82 CD9 CDC25B CDC42BPB CDCP2 CDH13 CDH17 CDH18 CDH2 CDH23 CDH4 CDHR3 CDIN1 CDK14 CDK15 CDK17 CDK5 CDK6 CDK9 CDKAL1 CDRT4 CDYL2 CELF2 CELSR1 CENPP CEP128 CEP290 CEP83 CERK CERT1 CFAP107 CFAP46 CFAP90 CHAT CHI3L2 CHML CHN2 CHODL CHST10 CHST11 CHST12 CHST15 CHST8 CHSY3 CIB4 CLBA1 CLCN6 CLDN10 CLDN14 CLDN16 CLDN22 CLDN5 CLIP1 CLK3 CLRN1 CLSTN2 CLYBL CMIP CMTM4 CMYA5 CNBD1 CNIH3 CNNM1 CNTN3 CNTN4 CNTNAP2 CNTNAP5 COG7 COL13A1 COL15A1 COL19A1 COL21A1 COL23A1 COL25A1 COL26A1 COL27A1 COL3A1 COL5A2 COL6A2 COLGALT1 COLGALT2 COMMD7 COPB2 COPE COQ3 CPLX1 CPNE8 CPS1 CPSF2 CPSF3 CPZ CRACD CRACR2A CREB5 CREBBP CRISP3 CRTAC1 CRYBB3 CS CSMD1 CSNK2A1 CTCFL CTDNEP1 CTDSPL CTIF CTNNA2 CTNNA3 CTNS CTTNBP2 CTXN2 CTXND1 CUEDC1 CUL1 CUL2 CUX1 CUX2 CXCL13 CXCL2 CYP19A1 CYP2E1 CYP2J2 CYP4X1 CYREN CYTH3 CYYR1 DAB1 DAB2IP DACT2 DAP DBNDD1 DCDC2 DCLRE1A DCSTAMP DCT DCUN1D3 DDAH1 DDC DDIAS DDIT4L DDX54 DEFA1B DENND1A DENND2B DENND3 DENND4A DENND5A DEPDC5 DGKB DGKI DHCR24 DHRS3 DHRS7B DHRS9 DIABLO DIAPH1 DIP2A DIP2C DIPK1C DKK3 DLC1 DLG1 DLGAP1 DLGAP2 DLGAP3 DLK1 DMXL1 DNAAF3 DNAAF9 DNAH7 DNAH9 DNAJB2 DNAJC15 DNAJC24 DNAL1 DNM3 DOCK2 DOCK3 DOCK4 DOCK5 DOK5 DPEP1 DPF3 DPP6 DPY19L3 DRC11 DST DTHD1 DTNA DTNB DTNBP1 DUSP1 DUSP22 DUXA DYM DYNC1LI2 DYRK1B DZIP1L E2F5 EDDM3A EFCC1 EFHB EGLN3 EHD1 EHMT1 EIF3F EIF4E3 ELANE ELF1 ELF2 ELF5 ELFN2 ELK3 ELN ELOF1 EML3 EML6 ENAM ENDOV ENG EP400 EPGN EPHA3 EPHB6 EPS8 EPSTI1 ERBB4 ERC1 ERG ERH ERI2 ERICH1 ERLIN1 ESAM ESPNL ESR1 ESRRB ESRRG ETS2 EVA1A EVA1C EXD3 EXOC4 EXT1 EXT2 EYA4 EYS F11 FABP4 FABP6 FADS2 FAM110B FAM110C FAM13A FAM13C FAM174C FAM194C FAM222B FAM228B FAM53B FAN1 FARP1 FAT1 FAXC FBLN7 FBN1 FBXO16 FBXO2 FBXO27 FBXO34 FCRL1 FDFT1 FERMT2 FES FGD4 FGF11 FGF2 FGF6 FGFBP2 FGFR2 FGL1 FHDC1 FHIP1A FHIT FHOD1 FHOD3 FIBCD1 FIGNL2 FILIP1 FLI1 FLT3 FMN1 FMO1 FMO2 FNBP1 FNIP1 FOXK2 FOXN3 FOXO1 FPR1 FREM1 FRMD1 FRMD6 FRRS1 FSCB FSHB FSIP1 FSIP2 FSTL5 FTO FUT2 FUT6 FUT9 G0S2 GABBR2 GABRA5 GABRB1 GABRB3 GABRG3 GALNT10 GALNT17 GALNT18 GALNT2 GALNT7 GALNT9 GALR1 GAP43 GAREM1 GAS7 GBA3 GCNT1 GCNT2 GET1 GFI1 GFRA4 GHR GIMAP5 GIPC2 GJA4 GJA8 GJC2 GLB1L2 GLDN GLG1 GLI2 GLIPR2 GLIS3 GLRA1 GLT1D1 GMEB1 GNAI1 GNB1 GNG12 GNG2 GNG7 GON7 GP2 GPATCH2 GPATCH2L GPC5 GPC6 GPM6A GPN1 GPR137B GPR26 GPR55 GPR68 GPX1 GRAP2 GRHL3 GRIA1 GRID1 GRID2 GRIN2B GRM8 GRSF1 GSK3B GSPT1 GSTO1 GTF2I GTF2IRD1 GTF3C1 GTF3C6 GULP1 GZMB HACE1 HDAC4 HDDC2 HDLBP HEATR3 HECW1 HECW2 HERC3 HERPUD2 HIPK1 HIPK2 HIVEP3 HK3 HLF HMCN1 HMGA1 HMGA2 HMX3 HNRNPLL HORMAD2 HOXA1 HOXA3 HOXC4 HPS4 HPSE2 HRH2 HSD11B1 HSH2D HSPA14 HTR1F HYCC1 HYDIN IFNAR1 IFNAR2 IFT140 IGDCC3 IGF1 IGF2BP1 IGF2R IGFBP4 IGFBP7 IGFL2 IGSF21 IGSF9B IKBIP IKBKB IKBKE IKZF2 IL17RA IL1R1 IL21R IL2RA IL40 IL6R IL7 IMMP2L IMPG2 ING2 INPP5A INPP5D INTS11 IPCEF1 IQSEC1 IRAK3 IRF2 ISLR2 ISM1 ISM2 ITGA6 ITGAE ITGAV ITGB2 ITGB5 ITGBL1 ITPKB ITPR1 ITPRID1 JADE1 JAK3 JAKMIP1 JAKMIP3 JAM3 KANSL2 KANSL3 KBTBD11 KBTBD8 KCNAB1 KCNAB2 KCNC2 KCNF1 KCNH5 KCNIP1 KCNIP4 KCNMA1 KCNMB2 KCNN3 KCNQ5 KCNT1 KCTD5 KDM1A KDM2B KDM4B KDM4C KDM6B KIAA0232 KIAA0513 KIAA1217 KIAA1614 KIDINS220 KIF13A KIF13B KIF21A KIF22 KIF26B KIF5B KIRREL3 KL KLF11 KLF2 KLHL14 KLK10 KLK13 KLK5 KNDC1 KRTAP13-1 KRTAP13-3 KRTAP19-1 KRTAP26-1 KRTAP7-1 KSR1 KSR2 KYAT1 LAMA3 LAP3 LARGE1 LARP4B LARP6 LARS2 LASP1 LAT2 LATS1 LCE1E LCN6 LCN8 LDAH LDB2 LDB3 LDLRAD3 LDLRAD4 LILRB1 LIMS1 LIN28B LIN7A LMBR1L LMNA LMNB2 LNX1 LOXL1 LPIN2 LPP LRATD2 LRBA LRFN5 LRIG1 LRMDA LRP11 LRP1B LRRC30 LRRC31 LRRC47 LRRC4B LRRC4C LRRC61 LRRC8A LRRFIP2 LRRTM4 LSAMP LSM12 LSP1 LTBP1 LUZP2 LY6G5C LYLDT1 LYPD1 LYPD6 LYZL1 MACROD2 MAD1L1 MAEA MAFA MAGI1 MAGI2 MAL MALRD1 MAN1C1 MAP1LC3C MAP2 MAP3K5 MAP3K9 MAP7 MAPK1 MAPK4 MAPK8IP2 MARCHF1 MARCHF10 MARCHF8 MAST2 MAST4 MATN2 MATR3 MB21D2 MBIP MBNL1 MBNL2 MBP MCPH1 MDGA2 MED12L MEGF11 MEGF6 MEIS2 MET METTL16 METTL24 METTL9 MFHAS1 MFSD11 MGLL MICAL1 MICALL1 MIDN MINDY4 MLIP MLLT3 MMP1 MMP14 MMP9 MMRN2 MORN1 MORN3 MOXD1 MPP7 MPRIP MPZL3 MRE11 MREG MRGPRD MRLN MROH2B MROH7 MROH9 MRPS25 MS4A6A MS4A6E MSI2 MTCL3 MTERF4 MTFR1 MTHFD2L MTMR3 MTRES1 MTUS1 MTUS2 MUC2 MUC22 MYBL1 MYCT1 MYEF2 MYH10 MYH14 MYH4 MYLK2 MYO16 MYO18B MYO1D MYO3B MYO5B MYOCD MYOF MYPN MYT1L NAALADL2 NAB1 NALF1 NAV2 NBEAL2 NCAM1 NCKAP5 NCOA7 NCOR2 NDUFA5 NDUFA7 NDUFB4 NDUFS2 NEDD9 NEK10 NEK11 NELL1 NELL2 NEMP2 NF1 NFATC2 NFE2L2 NFU1 NGF NHLH1 NHSL3 NIBAN1 NICN1 NID1 NKAIN2 NKAIN3 NKG7 NLK NLRC5 NLRP3 NMBR NMNAT3 NNMT NOD1 NOL4 NOVA1 NPAS3 NPAT NPC2 NPFFR2 NPHP1 NPM1 NPPA NRG1 NRG2 NRG3 NRXN1 NRXN2 NSUN6 NT5DC3 NTM NUDT14 NUDT16L1 NUDT22 NUP42 NWD1 NXN OCA2 ODAD1 ODF2L OGDH OIT3 OLFM1 OLFM2 ONECUT3 OPCML OR10G2 OR13C9 OR2H1 OR5AU1 OR5B3 OR6C4 OR6P1 OR8B4 OR8J1 OSBPL6 OSBPL8 OSTN OTOA P2RY12 P3H2 PACRG PACSIN2 PAIP1 PAK5 PALD1 PALM2AKAP2 PAM PAMR1 PANK1 PAPPA PAQR5 PARD3 PARD3B PAX9 PBLD PBX1 PCBP3 PCDH10 PCDH15 PCDH17 PCDH7 PCDH9 PCDHA7 PCNX2 PDE11A PDE1C PDE4D PDE6A PDE6B PDE9A PDGFC PDGFRA PDGFRL PDLIM5 PDPN PDXK PDZD2 PDZRN4 PEX14 PGRMC2 PHACTR1 PHB1 PHC2 PHF2 PIEZO1 PIEZO2 PIK3AP1 PIK3C3 PIK3CD PIK3R1 PIK3R5 PIP4K2A PIP5KL1 PKHD1 PKIA PKIB PKNOX2 PKP4 PLA2G2F PLA2R1 PLCB1 PLCB4 PLCG1 PLCL1 PLCXD2 PLCZ1 PLD4 PLEK PLEKHA6 PLEKHA7 PLEKHG6 PLG PLIN3 PLS1 PLVAP PLXDC2 PLXND1 PMP22 PNLIP POGLUT1 POM121L12 POU2F1 PPARG PPFIBP1 PPM1F PPP1R1C PPP1R36 PPP1R3E PPP2R2B PPP2R2C PPP2R5C PPP2R5E PPP3CA PPTC7 PRDM15 PRDM16 PRDM5 PRDM6 PREX1 PRICKLE2 PRIMA1 PRKACB PRKAR1B PRKCH PRKCZ PRKD1 PRKG1 PRKN PRSS16 PRUNE1 PSAP PSAPL1 PSME1 PSME4 PSTPIP2 PTCD2 PTCD3 PTCRA PTEN PTGER2 PTGER3 PTGFR PTK2 PTK2B PTPN14 PTPRD PTPRE PTPRF PTPRG PTPRK PTPRM PTPRN2 PTPRU PXDNL RAB11FIP3 RAB12 RAB19 RAB22A RAB27A RAB28 RAB3IP RAD51B RARA RARB RARRES2 RASA1 RASA3 RASGRP3 RBCK1 RBFOX1 RBM19 RBM33 RBM39 RBM46 RBM47 RBMXL2 RBPJ RCAN1 RCOR1 RD3 RDH11 RERE REV1 RFT1 RFTN1 RGS1 RGS12 RGS13 RGS17 RGS4 RGS6 RGS7 RHBDD1 RHOBTB1 RIMS1 RIMS2 RIN2 RIN3 RMDN2 RMI2 RMP64 RNASE13 RNASEH2A RNF122 RNF135 RNF149 RNF157 RNF186 RNF212 RNF220 RNF32 RNF44 RNF6 RNGTT RNLS ROBO1 ROBO2 ROCK2 ROR1 RORA RORC RP1 RPL11 RPRD1A RPS19 RPS7 RPTOR RRP1 RSRC1 RTL6 RTN4R RUNX1 RUNX1T1 SALL3 SAMD12 SAMD3 SAMD4A SARDH SAV1 SCAPER SCARA5 SCFD2 SCG2 SCIN SCN11A SCN1A SCNN1A SCP2 SCPEP1 SDCCAG8 SDHAF3 SDK1 SDR42E1 SEC11C SEC14L1 SEMA3A SEMA3C SEMA3E SEMA4D SEMA5A SEMA5B SEMA6D SENP6 SEPSECS SEPTIN9 SERINC4 SERPINA1 SERPINF1 SESTD1 SETBP1 SEZ6 SFRP1 SGK1 SGMS2 SGSM3 SH2D4A SH2D4B SH3BP2 SH3BP4 SH3BP5 SH3PXD2A SH3PXD2B SH3RF2 SH3RF3 SHANK2 SHC3 SHISA6 SHISA9 SHISAL2A SHROOM3 SIGLEC12 SIGLEC15 SIGLEC6 SIK2 SIN3B SIPA1 SIRPD SIRT5 SLAIN2 SLAMF8 SLC13A5 SLC16A10 SLC16A3 SLC16A7 SLC17A1 SLC17A8 SLC18A2 SLC19A1 SLC1A1 SLC22A1 SLC22A11 SLC22A23 SLC25A21 SLC25A23 SLC25A30 SLC25A37 SLC2A9 SLC30A6 SLC38A1 SLC38A10 SLC38A12 SLC3A1 SLC43A2 SLC43A3 SLC47A2 SLC49A3 SLC5A3 SLC6A12 SLC6A2 SLC7A11 SLC7A13 SLC7A2 SLC7A5 SLC7A6 SLC8A3 SLC9A5 SLC9C1 SLC9D1 SLCO1C1 SLCO2B1 SLCO6A1 SLMAP SLX9 SMAD1 SMAD3 SMAD6 SMCP SMG5 SMG6 SMOC2 SMPD3 SMR3B SMYD3 SMYD4 SNCAIP SNED1 SNTG2 SNX11 SNX29 SNX3 SNX8 SORBS2 SORCS2 SOX1 SPACA1 SPAG17 SPARCL1 SPART SPG11 SPICE1 SPINT3 SPIRE1 SPMIP5 SPTBN1 SPTLC3 SREK1 SRGAP2 SSC5D ST3GAL1 ST3GAL3 ST6GAL2 ST8SIA1 ST8SIA2 ST8SIA3 STARD13 STAT5A STBD1 STIM2 STK32C STK39 STON2 STPG2 STT3B STX6 STX8 STXBP2 SULF2 SULT1B1 SULT1C4 SULT2B1 SUN1 SUSD5 SUSD6 SVEP1 SYBU SYN2 SYN3 SYNDIG1 SYNE1 SYNE2 SYNE3 SYNJ2 SYT3 TACC2 TACR1 TAF1L TAF3 TAFA1 TAFA5 TAGAP TANC2 TBC1D1 TBC1D16 TBC1D22A TBC1D22B TBC1D2B TBCD TBCK TBKBP1 TBX21 TCERG1L TCF4 TCF7 TCF7L1 TCF7L2 TCL1A TCP11L1 TDRD5 TDRD9 TEAD1 TEAD2 TECR TEKT3 TEKT4 TENM2 TENM3 TENT4A TET1 TG TGM3 THADA THAP10 THBS2 THEMIS THNSL2 THRA THRB THSD4 TIAM1 TIGIT TIPE3 TJAP1 TJP1 TK2 TLE1 TLN1 TLR6 TMC1 TMC5 TMEFF2 TMEM132B TMEM132E TMEM165 TMEM178B TMEM207 TMEM213 TMEM40 TMEM45A TMEM79 TMEM87B TMEM8B TMPRSS3 TMTC2 TNFAIP3 TNFRSF11A TNFRSF1A TNFRSF1B TNFRSF9 TNFSF14 TNFSF8 TNIK TNIP3 TNPO3 TNRC18 TNS1 TNXB TOR1AIP1 TOX2 TP53I11 TP63 TPK1 TPSAB1 TRAM1L1 TRANK1 TRAPPC9 TRIM2 TRIM44 TRIO TRMO TRMT1 TRPC1 TRPC7 TRPM3 TRPV3 TSC1 TSHB TSHZ2 TSPO TSTD2 TTC38 TTC39B TTC6 TTC7B TTC8 TTC9B TTN TUB TUNAR TWSG1 UBASH3B UBE2G1 UBE2U UBOX5 UGT1A10 UGT1A6 UIMC1 ULK1 UNC45B UNC5B UNKL URAD USH2A USP20 USP34 USP35 USP36 USP42 USP43 UTRN UXS1 VAV2 VDR VEGFA VIP VIPR2 VOPP1 VPS53 VRK2 VSNL1 VSTM4 VTCN1 VTI1A VWA5A VWA5B2 VWC2 WDR1 WDR17 WDR27 WDR72 WDR86 WDR88 WDR89 WFDC1 WIPI2 WNT5A WSCD1 WWC1 WWC2 WWOX WWTR1 XDH XKR4 XKR5 XPO4 XPO7 XXYLT1 XYLT1 YBEY ZBED5 ZBED6 ZBTB20 ZBTB35 ZBTB41 ZBTB7B ZC3H18 ZC3H6 ZCCHC14 ZDHHC14 ZDHHC21 ZFHX4 ZFP42 ZFYVE1 ZFYVE28 ZKSCAN7 ZMAT4 ZMIZ1 ZNF197 ZNF337 ZNF398 ZNF407 ZNF410 ZNF423 ZNF507 ZNF516 ZNF532 ZNF592 ZNF594 ZNF624 ZNF648 ZNF791 ZNF816 ZNF827 ZNF875 ZNHIT1 ZNRF1 ZSCAN1 ZSCAN18
Column: pone.0187422.s004.xlsx-Hiperdiploidy-gene

Genes (181): AAGAB ACOT12 ADAD2 ADAMTS7 ADGRF5 AHRR AHSG ALG11 ANK3 ANKS1A AQP9 ARHGAP21 ARHGAP22 ARPC3 ASCC3 ATG9A ATP2B4 ATP6V0A4 ATP6V0D1 ATXN1 BAG6 BCL2L11 BEGAIN C16orf89 C6orf136 CCDC125 CD163L1 CDON CERS3 CFAP20DC CFI CHN2 CIMIP2C CLCN7 CLYBL CNTNAP2 COL4A2 CORO7 CPNE2 CRPPA CRTAC1 CSNK1G3 CTNNA3 DACT2 DCUN1D3 DDB2 DDX56 DENND1A DENND1B DNAJC1 DNAJC4 EDARADD ELMO3 ELOVL6 EMB EMC2 ENKUR ERP27 EXT1 FAM13C FCHSD2 FOXN3 FXYD6 GAPDHS GREB1 GRIK4 GRIN3A GRM6 HLA-DQA2 HPGD HS3ST3B1 IFIT5 IFT172 IL34 ITGB6 ITGBL1 ITPRID1 JMY KCNA2 KIT KLHDC8A KLHL7 KRT20 KRT6A KRTAP20-1 LINGO1 LIPJ LRCH1 LRP1B LYPLA2 MAP2K2 MAP2K6 MAP4K4 MEAK7 MED15 MINDY3 MIX23 MUC12 NMNAT2 NPY NRDC NTS NUAK1 OXR1 P2RX4 P4HB PALLD PATE2 PCBP2 PCSK1 PGS1 PHACTR3 PIEZO2 PIK3CB PITPNM2 POLL POLR1C POT1 PRKCA PSMB7 PSPH PTER PTPRM PUS3 RAB3IP RALGPS1 RALY RARB RASAL2 RASGRF2 RASL11B RNF144B RNGTT RORA SCAF1 SCHIP1 SEMA5B SESN1 SLA SLC24A3 SLC25A36 SLC38A3 SLC44A2 SLURP1 SMOC1 SNN SNTG2 SPATA13 SPEN SPMIP5 ST6GAL1 STAU2 STK33 STXBP5 TAOK1 TAS2R7 TCERG1L TCF7L1 TCHP TET2 TGFBI TMEM132D TNK2 TRAPPC9 TRIM27 TTC38 TTLL4 UBAP2 UBE3B UBE4B USP6NL VANGL2 VGLL4 VIPR2 WDR26 WDR35 WNT5A XCR1 XYLB ZBTB4 ZNF283
Column: pone.0187422.s004.xlsx-Triploidy-gene

Genes (166): ABR ADIPOR2 AKAP13 ANAPC16 ANKRD22 APBB1IP APOL6 APP ARHGAP15 ATAD2B AVL9 BABAM2 BBX BLM BOD1L1 CALR CCDC12 CCDC88C CCNY CCSAP CD27 CDYL CELF1 CEP350 CEP41 CHD2 CNTNAP2 CPB2 CPNE6 CTBP2 CXCR5 CYTH1 DDC DIP2B DOP1B DTWD2 EIF3H EML4 ERC1 ERCC3 ERLIN1 ERMARD ETFA FAM120B FAM193A FAM241A FANCD2 FGD4 FNDC3B FOXP1 FRY GGACT GOLPH3 HADHB HECW2 HIF1A HSF2BP IFITM1 IL7R ITGAL ITSN2 KCNJ15 KDM4A KLF7 LAIR1 LAPTM5 LMTK1 LY86 MAD1L1 MAP3K5 MARK3 MBTD1 MGLL MICU1 MME MOB3A MOB3B MRPL1 MTA3 MTHFD1L MTMR10 MX1 MYO3B NBN NCBP3 NCK2 NCOR2 NDRG1 NDUFAF6 NDUFB9 NEIL3 NIPAL3 NLRC4 NR5A2 PALM2AKAP2 PCDHB4 PDE4B PDE4D PHF20 PIGK PIK3CD PLCB1 PPARG PPP1R18 PPP3CA PRR5L PSMB7 RAD51B RBM38 RFX3 RGS12 RPS6KA5 RUFY1 RUNX1 S100A11 SEMA6A SENP1 SERPINB2 SH3BP2 SIRPB1 SLC36A1 SLC38A1 SLC43A3 SLC66A1 SMARCB1 SNN SNUPN SNX14 SNX29 SOAT1 SPMIP2 SPRED2 SRMS SRPK1 STK24 STOX2 TANK TBCD TEC TENM4 TIMP2 TMCC1 TMEM170B TMEM243 TMOD3 TNFAIP3 TNRC6A TRAF2 TRIB1 TRIM27 TRIM67 TSLP TSPAN9 TTC7A UBE2E1 UBE3C UHRF1 VEPH1 VGLL4 VPS33A VPS54 WDFY2 XYLT1 YAF2 ZHX2 ZNF609
Column: pone.0187422.s002.xlsx-Arkusz1-gene
Caption: located within gene bodies. The detailed statistics on the selected CpG are presented in **S2 Appendix**  CpG sites with low variation among ALL_B group and differentially methylated with respect to control.(XLSX)  Click here for additional data file

Genes (57): ADIPOR2 APBB1IP APP BABAM2 BLM CCNY CD27 CNTNAP2 CPB2 CTBP2 CXCR5 DDC DOP1B EML4 ERCC3 ETFA FANCD2 FOXP1 HADHB HIF1A HSF2BP IFITM1 IL7R ITGAL ITSN2 KCNJ15 LY86 MAD1L1 MAP3K5 MME MTA3 MTHFD1L MX1 NBN NCOR2 NDRG1 NDUFAF6 NLRC4 NR5A2 PDE4B PDE4D PIK3CD PPARG PSMB7 RPS6KA5 RUNX1 SENP1 SMARCB1 SOAT1 TANK TIMP2 TNFAIP3 TRAF2 TRIB1 TSLP UHRF1 ZHX2
Column: pone.0187422.s006.xlsx-All-Unnamed_3
Caption: including: lymphoma, B-cell lymphoma, lymphoproliferative disorders, lymphatic diseases, lymphoid leukemia and leukemia (Table 6; **S6 Appendix**)  Disease phenotypes enriched by genes associated with uniform CpG methylation profile in leukemia patients.(XLSX)  Click here for additional data file

Genes (56): ADIPOR2 APBB1IP APP BABAM2 BLM CCNY CD27 CNTNAP2 CPB2 CTBP2 CXCR5 DDC DOP1B EML4 ERCC3 ETFA FANCD2 FOXP1 HADHB HIF1A HSF2BP IFITM1 IL7R ITGAL ITSN2 KCNJ15 LY86 MAD1L1 MAP3K5 MME MTA3 MTHFD1L MX1 NBN NCOR2 NDRG1 NDUFAF6 NLRC4 NR5A2 PDE4B PDE4D PIK3CD PPARG PSMB7 RPS6KA5 RUNX1 SENP1 SMARCB1 SOAT1 TANK TIMP2 TNFAIP3 TRAF2 TRIB1 TSLP ZHX2
Column: pone.0187422.s006.xlsx-All-Unnamed_5

Paper: PMC5695275 (part 2 of 2)
